Paper: PMC12432898
Source: Rummagene, which extracts columns of genes from supplementary tables. Genes are given as human symbols even where the study used another organism, and not in the table's order.

Column: mmc2.xlsx-Table_S1-Unnamed_1
Genes (7): ADAR, ADARB1, ALKBH5, FTO, METTL14, METTL3, WTAP
